Paper: PMC8987207 (part 5 of 6)
Gene lists read by software from the paper's tables and supplementary files (Rummagene). Names were converted to human gene symbols, whatever the organism studied; row order is not kept.

Column: DataSheet_1.xls-TF_targets_Fig_2A-P53_TFactS
Caption: Advanced qPCR mix (Wisent). Primer sequences used for specific mRNA amplification are listed in **Supplemental Table S1**  Click here for additional data file
Genes (95): PHLDA3, PTPA, TRIAP1, BCL2, SREBF1, BAK1, MMP2, CHEK1, EI24, AIFM2, CAV1, CASP7, GML, HSP90AB1, MDM2, S100B, DDB2, TP53, APCS, ABCC1, FASN, CASP1, LITAF, PRODH, PERP, TP53INP1, APAF1, TGFA, PCNA, HIC1, NME1, TP53AIP1, GADD45A, NOTCH1, TCF4, BBC3, PRKAB1, EZH2, ABCC3, DUSP1, ELF4, FAS, RB1, BIRC5, IGFBP3, MAP4, MAD1L1, FDXR, ABCB1, DKK1, BCL3, RRM2B, ABCC4, BRCA1, PIK3CA, AFP, PMAIP1, TBXAS1, TP73, PIDD1, EPHA2, CCNG1, SERPINB5, RAD51, CDKN1A, PTEN, CCNA1, CTNNB1, HRAS, VCAN, TP53TG5, SIVA1, EGFR, VEGFA, TERT, PLK1, TYRP1, KLK3, MUC2, NOS2, TP53I3, TNFRSF10B, POLD1, PEG3, NFATC4, BAX, INTS7, ABCC2, TP63, TRIM22, GPD1, TNFRSF10A, PML, SESN1, TP53BP1

Column: DataSheet_1.xls-TF_targets_Fig_2A-EGR1_DC_ChIP-seq
Caption: Advanced qPCR mix (Wisent). Primer sequences used for specific mRNA amplification are listed in **Supplemental Table S1**  Click here for additional data file
Genes (1418): KLF9, WSCD2, GCGR, LIMCH1, TNK1, ZYG11A, BCL11A, SLC24A2, AGPS, SNX10, PROK1, RASGRF2, TWIST2, FKBP6, HBS1L, PAFAH2, SLC35B1, SLC26A11, FBXO21, TSPAN3, WNK2, DYNC2LI1, TNS3, DIPK1B, YTHDF3, TRIM33, SMYD3, SPG11, TATDN2, PCBP1, COL14A1, RASA2, CEP72, REG4, DPP10, SNX14, TCN1, PDE4A, CCDC158, SPSB1, VEGFA, SF1, CRYGN, ESYT3, YPEL5, ANKRD40, MYLK4, FSIP1, RREB1, SLC25A17, IRGC, ZMYM2, SPOP, VIL1, TJP3, LPP, ARHGAP31, NUP88, HOXA10, SLA2, SNX5, DRC1, LMX1B, ITPR1, SMAD3, NETO2, BHLHA15, ASB1, MTMR4, RARA, TFDP2, PRPF18, CRYL1, RAB33B, SYMPK, SLC35D3, ACHE, KRAS, POLE4, ERGIC1, SMYD1, BMP4, GTPBP4, HDAC5, ETS2, PSPH, RPRD2, MAGI3, ADPRH, TKT, RXFP4, INCENP, CHKA, PSMD4, ASXL1, CUX1, TAFA3, USP4, CDK2AP2, IFFO1, SAMD4B, DNAJB12, SORT1, TBC1D20, BPIFB3, RPTOR, CLDN25, SAV1, ZFHX3, CDC42EP4, SLX4, MYH6, MCTP2, OSGIN2, UBR4, ANXA4, JAML, ASGR1, FBXL22, MEGF9, VAPB, SLC5A8, KAT5, TERF1, HMCN1, ZFAND5, DIPK1A, KCNU1, DDR1, ATP5MG, RNF213, SF3A2, GTSF1, PSD3, NPAS4, ARID1B, STAG1, DTNA, INPP4B, TOP2A, TMEM44, ZBP1, GRIK3, ABCA1, RTN4IP1, GSDMC, VILL, STRADA, NDST1, VPS45, IQGAP3, EFHD2, ATP8B2, MYO5B, CERS5, SLC30A2, CACNG6, TSN, MYADM, CCDC90B, NMBR, AKIRIN1, SKOR1, VTI1B, TRIO, LGALS3BP, IL15, SRCIN1, SLC9A1, CABP1, STYXL1, SLC22A6, NXPH2, GEN1, DHX32, NID1, IL12A, PSMA3, KRT83, WFDC9, SSBP3, PDIK1L, RALY, RETREG1, GJA10, CLIC1, PDE1A, GATA1, RAPGEF6, HNF1B, KALRN, ITFG1, PRIMPOL, RPS10, OLAH, MTDH, KIF1C, TNFSF15, FZD9, SCAMP4, PEMT, TESC, MBNL3, PIAS1, LRRFIP2, BEGAIN, TMEM174, DPF1, B3GALNT2, PTGER4, ANKRD13A, EDN2, PKD2L1, RIC8B, ICOSLG, TTLL12, SGPP1, MRPS25, GPR22, ADAP1, ACAA2, STX5, MINDY3, SP7, DCST1, FER, MAP4K5, PRMT2, ALDH1A3, SOCS1, SIM1, PRELID2, ST6GALNAC1, CRYM, ITPKA, CNBP, MTRR, RETREG2, NPHP4, ADGRB2, FILIP1, WAC, MDC1, UBALD1, TBC1D7, LPAR3, LSM14A, ASPH, OLFM2, ALX4, EDC3, TMPRSS11D, TIGD2, SLC12A5, MEF2C, IRS2, TET2, CELSR1, ZC3H6, MSI1, ADAM10, SBNO2, PLA2G2F, SREK1, WWP1, COG8, SEC24D, OTOF, TMEM26, GNAS, UBE2NL, IFT81, IL10RA, TSHZ1, KCNK2, TMPRSS5, AGRN, YARS1, TRAP1, APC2, HPCAL1, EMID1, LCP2, ESCO1, SLC52A1, HHEX, PREX1, SYNJ2, BLCAP, ATXN2, MBP, ASB8, HHIP, TRIM45, TEAD1, NDFIP1, GNG13, CEP57L1, SLC41A2, PDRG1, MBD3, LRRC17, DDB1, TIMELESS, ARL6IP4, GSN, PRKD1, MARK3, SLF2, GMNN, STARD6, RPAP2, FANCC, SVIL, GABRB3, RASSF6, CHST3, WDR76, HS3ST2, MRAP2, ZC3H12C, NABP1, SLC39A1, NPEPPS, R3HCC1, TSLIG3B, SMU1, KLHL5, DEXI, PAX8, AEBP1, GSC, TEKT3, KCNS1, WDR45B, CDH11, TCP11, NRP2, AMBRA1, SORCS2, EGLN3, RFTN2, NR4A3, YES1, YTHDF1, AGA, ZNF483, SYCP2L, DKK2, SEC31A, MAPRE2, TACSTD2, IL4, NCKAP5L, CCN5, JPH2, ARNT, USP6NL, KLF7, SLC45A1, R3HDM2, SLC2A7, CBX6, PM20D2, EMP1, ANGPTL4, SLC35A5, MAPKAP1, NKAIN1, CADM4, MCM2, PDLIM3, GET4, CLCN2, CIBAR2, MDGA1, FGF10, FRMD8, PPM1H, NAB1, TPK1, CORO1C, NSMAF, DLG2, CNTN2, TNS1, EBF1, GPD2, DCP1A, MICALL1, SORBS2, PIK3CG, LEMD1, HTR1D, S100A9, UBE2E3, PSMC4, BABAM2, SSR3, SMG6, ALG1, TMEM140, PNMA1, NNMT, NUDT16L1, SH3PXD2A, TKTL2, FRMD7, FBXO47, SBNO1, GPR21, PLA2G4A, PEX14, CDH20, GRM4, MPHOSPH6, PTPN1, MRPS33, EIF4E3, MYOF, HSD17B3, INO80, LMO1, SYT1, CAMLG, TXLNG, DNPEP, SKAP2, LRP1, FDPS, ZC3H12D, LAPTM4A, CENPF, FBXW5, CDC42, CYP11A1, SLC28A1, MTCH1, SRRM1, RAI1, SIL1, TMEM70, HHATL, JAG1, CDKAL1, PLEKHG6, MYL12B, SMOX, LZTS1, TRIM8, DNAJC16, AHDC1, IRF5, SOX6, SPECC1, CNTROB, INO80D, GLIS2, AGAP1, ZNRF3, RELN, C1S, ATG4B, GALC, ZFYVE28, LASP1, FEZ2, ABHD10, MTX2, SZT2, SPDEF, DRC8, PTPRS, EIF2B3, HORMAD2, GK5, INTS11, COX20, FSTL4, RGS17, DSG2, ESD, COL15A1, JDP2, ETFA, RBM39, FBXO36, ASGR2, TEAD3, FNDC4, RLF, PI4KA, EIF3D, ELMOD2, GAL3ST1, ACTR3, LYPD1, CCDC92, PLXDC2, CACNA2D2, NPR1, ACTR3B, NOS1AP, PLD5, IRS1, RANBP9, RNF44, SCN1A, ERI3, NAF1, SELENON, NXPH4, TMEM69, HAGH, OTUB1, IGDCC4, MEF2A, PHYHD1, VWA3A, CIDEC, USP16, DLX3, PACSIN1, DLGAP1, POLM, CD302, LRCH1, HIP1R, MAP3K14, CMTM8, WWOX, SLIT1, BMF, WIPF1, SMC2, ULK3, NOSTRIN, AKT2, IL31RA, HNRNPH1, WRN, POU6F1, LAMC1, MRPL20, DNM1L, TENT5B, LILRB3, MAGEA1, MORC3, AKAP13, IL1RAP, IKBKE, ATL2, EEA1, FAM131B, CREB1, RIBC2, RUFY1, RCE1, FLT1, SNAPIN, DPPA3, CNGA3, STAG3, RUNX2, CPN1, NTN4, TMEM156, PLEKHA6, MNT, NTNG2, PFN3, PFKP, ACTN2, CD40, THAP8, CNTRL, IREB2, RPLP1, ETV6, FNDC1, CLCF1, POU3F2, MEGF11, NEDD9, PLAGL1, AHCYL2, TMEM198, FBXL18, UBASH3B, CACNA1D, TBX20, BCAS3, ATP8B4, TNIK, RPS6KA4, ADRA2B, MTUS2, IFNL2, CD160, SMAD6, SPTBN4, RTP3, MICALL2, SHISA2, REL, SESN1, TBC1D1, CEP70, NADK, MPP7, ARHGEF1, TMEM106A, MMD, PEX12, TSLIG1, PRKDC, BCL2L13, KLF6, SLC35F1, MAB21L3, CDKN1B, COMMD9, TUBA4A, KLHDC8B, PLCB2, LMBRD1, ZBTB7C, GHRL, CRTAM, LGALS8, TNFRSF19, SMYD4, ATP13A1, ALG9, HOOK3, MKRN1, GBX1, FBXO32, C1QTNF3, CDC6, SLC44A2, GATA2, RFT1, LAIR1, PEBP4, DNAJC1, RTN4RL2, UNC5B, SYNGR1, EXO1, IRX3, PANK1, KIF11, TMEM212, CPM, SERPINE1, IAH1, KCTD3, CAPG, SPARC, GRAMD2A, ASPN, LY75, LRRC23, CYB5D2, SPDL1, CFAP100, ZC3H12A, HLCS, GRAMD1B, KDM2A, SH3BP4, PDE7B, CRISPLD2, LSM2, ERG, GBP6, SYT17, ATP6V1B2, SKIL, YPEL2, GJB5, MAP3K8, LHX2, PPP1CB, LEPROT, HSD17B13, CNIH3, SDR42E1, TBC1D2B, GPATCH8, SPEN, TNFRSF8, RPL9, IRAG1, SYN3, UQCC1, BCKDHB, AZIN1, OAS2, RBM19, RAPGEF5, CUX2, ATP8B1, RHBG, CHRNE, SNRPE, TAGAP, MAN1B1, ADAM12, CITED1, ANGEL2, IFNAR1, FRZB, API5, SEC14L1, TUBA1B, SNX15, LZTS3, PHYHIPL, MTNR1A, MAEA, DMRTA2, MAPK1, PBXIP1, GNL2, CACNB1, CHAC2, RPL3, PLEKHG2, GABRR1, ANKRD6, USP9X, CD70, NFATC1, BHLHE40, CTNNA3, ARID3B, SLC39A8, BAHCC1, UBL7, NCOA5, FUT8, HIP1, GPR160, KDM4B, ANKRD55, GFRA3, UBE3A, BCL2L11, ARFGAP3, FAM81A, SRGAP1, SELL, TUBA1A, ROCK1, OSBP2, CAP2, TAB2, GPR45, CCDC43, AFG2A, TOMM70, TRAF2, LHFPL2, SLC1A2, DOC2B, MIP, KAZN, NKX2-2, WDR5, GNAL, NEUROD2, ADAMTS14, LNX2, USP34, DOCK3, SLC18A2, PPM1L, POLR1C, DMXL1, TFF1, RNF182, PCGF5, CMTM7, SCAF4, OXCT1, EEIG1, SDK2, KCNH4, CD47, PDE6A, EBP, ACSM1, IFNG, TMEM72, IL31, POM121, MGMT, RNF149, ANKRD11, ARHGEF7, PHKB, MYMK, AGBL1, PDPK1, GPM6B, ARHGAP25, LIF, ADGRV1, PRSS38, KCNJ12, AGBL5, AP1AR, OCA2, ZBTB4, FAM110D, COL16A1, PGBD5, DIS3L2, SLC24A1, PDIA6, SMARCA5, POC1A, AEBP2, TRIM36, RNF2, UBTF, GNG12, HNRNPR, RCOR2, TENT4A, NFKBIZ, TM7SF3, WBP2NL, PMEPA1, ARFGAP2, UBE2W, MTMR2, OTUD7B, FBXO41, ATP6V1C1, IL22RA1, CD9, RAB32, AGTPBP1, HNRNPLL, NIPSNAP3A, PROX1, CCNJ, GP2, PHF2, ASB9, BAIAP2L1, TBC1D8, TTC6, LRRC8A, CACNA1G, NSG1, DMRTB1, CHDH, CCDC89, RANBP1, CFAP43, CLASP2, AGO4, RTL1, NAXD, SDHAF3, JADE2, LACTB, L2HGDH, ATP5MC3, CDKN1A, SYNRG, SIAH3, GCM1, FREM2, ARFGEF2, CAPN15, ALKBH5, NTAN1, ARHGAP12, SGMS1, ARHGAP26, CC2D1B, GPRC5D, NFIA, GFRA4, ERCC1, EXOSC10, TOR1B, EPS15, CLEC10A, COL26A1, ATP5F1B, RAPGEF4, NANOS2, CRTAC1, CHD1, PTPA, AFP, LDAF1, INHBB, MRPL38, PTCHD3, RBPJ, GRPEL1, FAM53A, MAP2K7, FKBP9, SERTAD2, FAM50B, TMEM25, MPND, MAPRE3, TCF3, BFSP2, MGAT3, LUC7L2, GJA8, BMP3, URB2, UBR2, HDAC4, HCRTR1, ADAP2, IFT140, ADAMTSL3, HSPB3, CASTOR2, MDM2, SNX9, ZBTB8A, MYLK2, BHMT, SMURF2, KMT2C, CXCR5, CYP20A1, GLIS3, ADGRD1, TXNRD2, PRKN, ATP6AP2, HVCN1, MAP3K11, UPF2, FCGBP, PSMG1, PARD6B, ATP6V1H, ATP1A3, RAB31, EXOSC3, SLC6A17, DMRTA1, SF3B1, PLAUR, DNAH2, AK8, LEPR, B3GNT6, HGH1, CCNG1, PRG2, KLHL18, STAT1, GDF11, CORO1B, TRPV4, BTBD2, RABGAP1L, CYP1A2, ITM2C, FGGY, RGMA, NR2E1, LTV1, MAD1L1, KLF10, PLPP1, TENT5A, SKAP1, VEPH1, FGD2, RBPMS2, ST7, PLCD4, STXBP1, DDX31, LANCL1, TGFBR1, DAD1, FAT1, NIBAN1, PRRX2, ALDH1B1, CATSPERB, PPIB, ATF4, SIK3, N4BP2L1, RTKN2, FAM131C, ZSCAN10, PAQR5, EEF2K, TBX21, HEATR6, CLEC3A, TSC1, DERL1, CDAN1, RIF1, CACNA1E, ARFGAP1, TTC32, FNBP1, MPPE1, POLR2G, MOB3A, FAM20C, STAC, BZW1, HTR2A, GALNTL5, POLN, TMEM67, DHRS7C, SLC23A3, SPATS1, USP50, OPN1MW, SNAI1, TRNP1, CDC73, SRP19, CARTPT, TBC1D16, SHC3, IFNGR2, DBH, ZSWIM2, ARHGAP39, MAP2K3, TRIM2, CCDC40, SVIP, BTN3A3, PHF21A, CXCR4, PGK2, TMOD3, ARSG, SENP5, BMP6, SLC44A1, FAM171A2, CACNA1I, CARM1, TTLL9, DAB1, MRTFB, CLIC4, TIE1, DCN, NFAT5, LY6G6C, COX10, ELOVL5, EMILIN3, UIMC1, SDK1, CAMTA1, TEX14, NUF2, HMGXB4, MAF, PITPNC1, FBF1, RELA, NCOR1, IL6, RCC1, DAGLB, NID2, CD248, HIPK4, SPIRE1, SLC6A6, POLD4, KCNJ4, CAMK2A, DNAJB6, ABHD11, PAPOLG, DHX35, DCDC2C, TAFA2, JARID2, RAB11FIP4, MAPDA, TMEM120B, CEP83, BLVRA, ATF7, SH2D4A, ARFIP1, FOXK1, ACOD1, SLC7A1, RUNX1, PTP4A2, GORAB, STAT5B, MRPS10, CDON, NAPEPLD, GALNT6, SND1, EIF4G2, OXGR1, PKDCC, MXD3, KLHL3, ST3GAL1, PIM3, CASP14, NCOA3, CALCRL, USP10, CMKLR1, MSH2, DBN1, TLR5, DDOST, AIFM2, EIF4G1, MYO7B, PACSIN3, HIC2, POFUT1, KDM4C, ADHFE1, EXOSC9, NRROS, PAIP2B, CCDC28A, PACC1, USP14, LRRK1, NENF, TRIM43, AASDH, DNAJC6, COL13A1, STAMBP, DNAJC22, SRD5A2, KLHL24, CDC5L, POLDIP3, PTPRR, MIPEP, CDCA7L, TMEM131, PABPC1, SYNPR, TMPRSS9, NUP107, GSTCD, NFRKB, CHRM1, BRD8, BCAS1, THSD7B, NWD1, SLC16A11, TRAFD1, RAD51B, KCNB1, PLA2G4E, P3H3, ZMYM5, PHLDB3, DDO, CCM2, CRIPT, STK38L, PPP1R1C, RUNX3, MYT1, RNASEH2B, DDX6, STK10, NDE1, RAB11FIP5, EIF3C, NEDD4L, IRF8, ANO4, LRRC37A, SEC63, HIGD2A, REEP1, CHCHD5, KCTD20, FXYD4, CDK5RAP3, SLC35F3, NRG3, GLS, NAE1, GNG4, DOCK10, BTG1, LITAF, RUNDC3A, TONSL, ADGRF5, PARP11, DHRS2, DIABLO, STK35, RPS29, PPP1R14A, NSD2, GCAT, TULP1, DNAH12, CCK, KIF26B, XPNPEP1, MYO3B, SYNJ1, RNF220, SH2D4B, NFKB2, TSPYL4, CSGALNACT1, ZMYM6, GRIP1, ZEB1, SGCZ, CLSPN, SNX16, TMEM132C, U2AF2, PDE1B, SLC38A5, NR3C2, EEPD1, EGFL7, BLMH, ACOT12, THADA, HMGN3, QKI, LRRC9, SLC13A3, SPRED2, LHFPL7, RGS6, RPS6KA1, RARG, ZBTB40, REPS1, KDM7A, ATP1B2, ZFAND4, KIF1B, KLHL12, SETD5, TIMM10, RAB10, NCKAP5, PIGV, C4B, TRAF1, CSTF2T, MAFG, INTS10, GLIPR1L2, TSC22D1, ADORA1, ZFR2, ATP10A, ORC4, GALNT18, POLR1A, SLC19A2, DGKG, IQCF5, TMEM232, PTGER2, ATP1B1, GARNL3, PGAM2, WNK4, VWF, SLC25A20, ARL5B, CACNA2D3, HS3ST6, CHAC1, OLFML2B, PPM1G, PCMTD1, LY6G6F, EIF1AD, RND3, PTPN3, KLF14, FIGNL1, CYB5R3, NAA60, CDC42BPB, LGALS9, UBE2E1, IMPDH1, HYCC1, CLRN1, ETV5, PTBP3, AJAP1, THRB, PRSS22, KDELR3, IKZF4, SLC22A16, USP32, PHB2, DOP1B, FOXO6, FGD4, RHOJ, ZCWPW1, TBL1XR1, USP13, RALGDS, DNMT3A, SPESP1, NDUFV3, SLC38A1, MAP2K2, SHROOM3, ELFN2, SLC35A1, OTOA, RBM17, KIF13B, RAB30, PJA2, NF1, ACSBG2, PCDH7, SFSWAP, ZFYVE16, RAB20, HACD4, RCHY1, AGO2, STAT5A, LMNA, PRDX5, SCYL1, KLHL17, SP1, CDH5, CCR3, KLF3, PSORS1C2, SQOR, GLIS1, MEX3C, SLC38A3, ING1, ATP8A2, KDM3B, FTO, NRG2, ASAP1, GDF5, ZHX1, SYT11, MAML3, MKNK2, MSR1, SBF1, SLC35B4, OLIG3, UGGT1, APP, IL1RAPL1, ZFP3, LHX8, SP110, HOXB13, CELF5, CLDN11, SIX2, RBM15, CYRIA, SPPL3, PLEKHA7, AGK, RILPL2, ARAP3, TRAPPC8, RBM4B, ARL4A, PNKD, RBP1, NCOA2, SLC38A10, CHAF1B

Column: DataSheet_1.xls-TF_targets_Fig_2A-E2A_Pre-Pro-B-Cells_ChIP-seq
Caption: Advanced qPCR mix (Wisent). Primer sequences used for specific mRNA amplification are listed in **Supplemental Table S1**  Click here for additional data file
Genes (1845): PLEKHA1, TRAPPC6B, RPS8, SLC47A2, PHTF1, GOT1L1, GNE, KDR, VEGFA, PAQR7, HEG1, AK8, KIF2C, MYO15B, CTSD, MAU2, ELF1, GSDMC, HMGA2, DHX15, TRIM11, CDK5RAP2, ZC3H12C, PAIP2, MRE11, AHR, DRC7, IL2RB, CNOT8, ARID1B, KY, SNCA, SLC25A3, TAX1BP1, ADNP, MRAS, PLEKHF2, PHF19, LSR, LNPEP, WBP1, TRIM39, HNRNPA2B1, BST2, TXLNA, AGAP1, ZBTB25, SH3BGRL3, NTN1, H2BC13, RAPGEF3, SEMA7A, CCDC97, HOXA7, LYN, SLC7A5, ICE2, AK2, DENND3, DLX4, BAIAP2, EEIG1, IRF2BP2, CPN2, PEX12, HNRNPAB, RILPL1, TRAT1, UBASH3A, ANKRD11, RNF19A, RHOQ, DDIT4, BIVM, FBP1, ZNF296, RNF114, NDUFAF3, ZFHX3, ANXA2, SNRPA1, KPNB1, PEPD, WNK1, NFAM1, PDCD2, TRAF4, TPT1, NXT1, LOXL2, GALR1, RCOR2, MTCH2, SLC45A3, TMEM86A, SUSD1, NARS1, SPECC1L, GRM4, TXK, RLF, DDX54, SLC2A1, RPS15, NME1, UBE3A, NEK6, JMY, H1-2, TMC1, SLC28A1, CSTF2, H3C6, MAP4K5, SRP68, SPIB, PRSS38, JUND, PKD1, IL12A, NRGN, FBXL5, TCF7, CREM, TMPO, ARL6IP1, TDP2, FER1L6, TMED10, HDAC4, FIGNL1, AP1M1, LRRC8D, PPP1R14B, BUB3, BCL2, H2AC8, EGR2, PREX1, ADIPOR2, GPRC5C, BBC3, NTN4, ZSWIM4, MFRP, IRS2, BCL2L11, MKRN1, GEM, ARID3B, KLHL17, SLC3A2, PRDM11, EGFL6, ZC3H6, MEGF11, CAPN13, CCR9, NHERF1, TBC1D5, PTPN6, TMEM119, PRKD2, ITSN1, SIRT4, PTP4A3, GALNT2, DDI2, DNAJC1, LBH, SDHB, SPI1, UBA2, DHRS3, CDC42SE2, PRNP, SPNS2, CAMTA1, RREB1, FCER1G, QTGAL, PACC1, RHOB, MXD4, GPR12, GSDME, CCR7, SEC31A, FAM178B, DSPP, TXNL1, SLC43A2, WFDC13, JARID2, GPR146, FBLN1, GRIFIN, DDX6, UBA52, RALGDS, PHF21A, PLEKHG5, ANKRD44, TSEN2, RORA, TRIM8, KCTD1, DBNL, ZMIZ1, TPCN1, COXFA4L2, ANAPC11, CHORDC1, STK10, ELK4, CASP3, ZCCHC24, RARA, PRKAR1A, RPS6KA1, PACRGL, CNBP, CBX4, SLC71A1, DPY19L1, SDC1, YBX3, HSP90AB1, ZCCHC9, RHOU, UBE2D1, GRAMD2B, CHST2, MEF2A, ULK3, RPGRIP1, ITPR3, RORC, PLD4, CDK8, GATA3, CTDP1, ID2, AKNA, ALDH1A3, GGNBP2, MAD1L1, HMGN2, ELOVL5, INTS6L, DNAJC16, BTF3L4, CYTIP, AMOTL2, CCDC88B, CMTM7, KCNJ9, TAF12, BCL2L14, LDLRAP1, THUMPD3, CHD7, TMEM132D, UNC13D, B3GALT4, BIRC5, TRIM66, CLIC1, MBD3, SMC6, ATP13A1, PRPF40B, GRIN2C, LAMA3, CAPRIN2, BCAS1, PPP5C, COMMD7, SPSB1, PARD6G, ITM2B, ZBTB1, VAV1, AKAP10, HPSE, MROH2B, COLQ, ASPH, ZFAND5, TSHZ2, EXOG, DDX51, MYO7A, LEFTY1, TFRC, VEPH1, PNMA8B, MCTP2, P4HA2, ZCCHC2, OXR1, SVIL, TXNDC16, RPL31, GPR20, RGS1, CYP11A1, CD82, TRAF1, FRMD8, IGSF3, TBC1D22A, GNAI2, ATP2A2, TAPT1, DDX19A, ETV6, TAF5L, ADAMTSL3, HMGCR, PTBP1, ATL2, SMC5, HNRNPUL1, URB2, SREBF2, TMEM87B, DDX5, DIP2A, SFPQ, IER3, PHYHD1, HSPA8, MYCN, GPAM, NINJ1, TMEM63B, H4C1, SP110, SCYL1, PTPRS, TRADD, SRSF7, RPS7, SNX29, PTPRJ, SLCO4A1, GNAS, PI16, SRRT, VWA3B, PLAUR, WTAP, RALBP1, KBTBD11, KCNB1, MORC1, UGCG, CUBN, RPL35A, E2F2, EFNA5, PSAP, GCNT3, BHLHA9, ARID1A, JMJD1C, EED, IVNS1ABP, INSM1, HDAC5, NR4A1, LYL1, SOCS3, ITFG2, TRIB2, PPFIA4, TMEM107, H2BC12, CARTPT, RAB20, TIFAB, SLC29A3, H4C11, SOX4, NNT, UVRAG, PPFIA1, GTPBP4, REEP5, CD300E, CRADD, PDGFRB, KNL1, ENDOU, KAT6A, TOX2, FEZF2, TMSB10, SNAP47, BANK1, PRSS36, H2AC12, NTRK2, SHISA2, CSF1R, BAIAP2L1, DLX3, SERAC1, UBB, GPR68, RCBTB2, MEF2D, CCNJ, SPEF2, PTEN, EIF6, GDPD1, TOX3, SSR1, TMEM51, TSHZ1, LRPAP1, P2RY6, LCLAT1, CRACR2A, GRK2, LSM5, H4C8, MUS81, THY1, IDH2, ITPK1, DENND4A, GPX1, SDC4, CAMK1G, MREG, CEBPB, PSMD7, CEBPA, BATF, CHRAC1, MAST2, OPTC, SSBP2, PRPF38B, ITGA9, NANOS3, DENND2A, STC1, RNASEH2B, PIPOX, MYC, ARL4C, SETD5, CNN3, TNNT2, LRP11, CELF4, CD47, SLC45A4, FASN, PIK3R1, CBFA2T3, UTRN, ADGRE1, ANKRD46, EIF4A2, OASL, LITAF, SETBP1, NFATC3, HEXIM1, CALM1, WFS1, TTLL11, USP20, H4C6, PARD6B, UTP23, RASSF2, DEAF1, MDH2, MAP2K3, NUCKS1, ZDHHC23, LCP1, STK4, NINJ2, XCL1, PPP3CB, SALL3, ERICH1, TUBA1B, TOB2, RHOBTB1, TBXA2R, NR4A3, VPS37C, MEF2B, PSMD3, PTPN3, ELMO1, CCDC12, RBBP7, POLR2A, ATOH8, INO80, ATP1A1, RSBN1L, CCDC39, SLCO2B1, CALM2, MRPS18A, CHD9, RAB11FIP3, GOLPH3, H3C1, CSGALNACT1, RPS27, PBXIP1, LSM14A, RUNX3, BRD2, CAPRIN1, LAG3, CDK17, ADAMTS17, LINGO1, PCYT1A, CCL3, ETS1, TNFAIP8, B4GALT5, BAHCC1, RAD52, TMEM38A, MEPCE, HERPUD1, TNRC6C, ALDH1B1, TREH, RPP21, EGLN1, PGF, PIK3IP1, ADAMTS14, PRLR, ADPRH, FOXO1, PTGER2, PER1, MAT2A, RNF220, PTGER4, USPL1, STMN2, SFMBT2, GADD45B, SIKE1, ENTHD1, ST6GAL1, RANBP2, PNRC1, EZH2, ALDH3B1, H2BC9, CDYL, EHHADH, FHIP2A, RABGGTB, KLF4, VIM, MAP3K8, NABP1, PAN3, LCP2, SRL, ZNF292, NFATC1, CIBAR2, INTS6, MRM1, SLC16A1, CYRIB, PTPRE, COX18, FAHD2A, MTMR2, FLRT1, SDK1, WDR18, SLC6A6, VGLL4, INSR, INHBA, CD247, HSDL2, SMAD3, WNT9A, PAXIP1, RAPGEFL1, IL10RA, BCAT1, GLS, MAP3K2, AMN, CALR, ABCA1, PAG1, IFNG, ITPR1, HCK, SRSF4, SMAD5, HOMEZ, H3C3, GABPB2, CLIC5, SEMA6D, NAV2, PDGFB, POLL, GPR61, SULF1, DCTPP1, PARVG, VANGL1, CDS2, CDK20, CWC22, CIMIP2B, CABLES1, TLE4, ABRA, EPHX4, NPTN, LMLN, CROT, TRAPPC10, LRRC28, NPY2R, SIPA1L1, GNA14, TNS3, PTOV1, SLA2, TESC, MAF, FUT8, CXXC5, HLX, TRAK1, PPP1CB, LY86, IRF2, ASXL1, BCR, GRHL3, INPP5D, SPO11, KCNJ10, SCN3A, EIF3J, PFN3, NAXD, PEAR1, SRCAP, HBP1, TAFA4, HNRNPA0, TNNI1, NFE2, GSG1L, PITPNM2, NOP56, LHPP, CCDC88C, KCNG1, SUPT5H, NPHP4, TMEM123, SLC49A4, ABR, RPS24, CIRBP, PDLIM5, TCF12, C1QL4, FBRSL1, APBB1IP, UBE2D3, ACOXL, BTG2, RGS14, SLC16A14, TUBD1, DHX34, BRD7, DYRK1A, RSPH1, NRBP1, STN1, SMTN, RTP1, RPLP1, ACACB, H2AC25, WDR43, ARHGEF10L, FBXL18, PHC2, ANK1, CCDC93, PGK1, BAG1, NUFIP2, SELPLG, LIPT2, KDM6B, H2AC15, H4C14, KLF2, DNAJC7, SHB, RNF44, PAQR5, RAB44, RPL32, GCAT, EGR3, PLXDC1, STK17B, DACT1, NRF1, EEIG2, PDSS2, HEMK1, ELMOD3, BAG5, ATAD1, ZNRF1, NEDD9, TRIM23, KIF17, PABPC1, MAN2C1, NUCLEOLIN, TSPOAP1, SRGAP3, PABIR1, NOTCH3, LIG1, FCHO1, PSMD9, SH3PXD2A, LAMC2, ADCY5, RPS20, SLC22A12, DNAAF5, HS1BP3, METTL16, MID1, MOCS1, PRKAG2, TK1, MBP, YPEL2, CERK, GALNT6, CRYAA, PAK1IP1, RPL13A, MYO18A, PHYKPL, CCDC85C, FCMR, KLF10, ST6GALNAC1, TMEM209, H4C3, ASB13, LAT2, TNFRSF1A, TEF, TCEA3, CD300C, PARP16, CCDC71, POLM, EIF5, CTTN, IFITM3, TRPV4, POMP, NOMO1, LMNA, MITF, HMGCS2, EZR, NTNG1, PIK3R3, TMEM179B, ZSWIM3, KRTCAP2, PSAPL1, MAPRE2, NKX6-2, DAD1, ZNRF4, DUSP1, RUNX2, RICTOR, IDH3B, RNF34, LRRC58, NCF4, LRRFIP1, EXO5, CTDNEP1, BCL11A, RIN3, ETV5, ADGRG1, HIVEP1, REL, LZTS3, MSH4, CASZ1, OLA1, SBF1, ING1, RNF6, MCL1, SNX9, NPAS4, FAM53C, TLE6, WNT10A, LRRC3B, SETD4, PRSS2, SERP2, AFF1, DNAJA1, XRRA1, HPCA, LARP1, HACE1, CYTH1, NT5M, ERRFI1, OST4, SLC12A3, AP3M2, HDAC10, IL6ST, NEBL, COL4A3, CDK13, UBE2V1, CHL1, SMOX, SYNJ2, ALOX5AP, MDGA2, AKAP13, TAB2, CDH12, TTC7A, H3C8, CFAP251, CTNNBL1, RUNX1, PPTC7, TOMM7, SELENBP1, LPP, SNX18, IL21R, WNT8B, RPLP0, RHBDD1, DGKD, LAPTM5, TCF7L1, HHAT, ST3GAL6, CD180, SFSWAP, CMYA5, TPD52, NFKBIZ, CBLC, EIF4E3, TLE2, EVPL, RCC1, ENTPD4, PPP1R10, CCN1, ZFP36, EFCC1, PLK2, CITED2, PITRM1, YEATS4, WDR4, PLEKHB1, SARDH, INPP4A, CDCA7, ZCCHC14, H1-3, H4C4, MSH6, TGFB3, BCLAF1, SLC35B4, KAZALD1, CTLA4, NR1D2, FUS, LIMS1, TBC1D23, MRPL46, DYNC1H1, H3C10, POLR3K, NRXN2, NKD1, FKBP5, LMO2, RTN4RL1, RABGEF1, CLEC16A, DPP4, SPINK13, TPST2, H2BC15, HEXB, NFKB1, POLDIP3, ARRDC2, FAM117A, NENF, MALT1, RFX2, ZFP36L1, CDH8, TULP1, AZIN1, ACTB, TNFSF10, YBX1, GPR19, HNRNPL, VPS33A, CACYBP, CDH15, PMP2, RPL3, PRKCE, ABLIM1, DNAJB12, TSC22D1, CCDC28B, SP1, SMARCA2, CFAP45, KIZ, ICAM1, MKNK2, B4GALT1, SV2B, LGALS9, CCN4, NT5C2, CENPV, XKR7, CD2, PTCH1, CLK1, CYP17A1, SCML4, CCND2, HYLS1, ERG, STARD3NL, P4HB, MZT1, TRIB1, TMEM236, LCOR, RAB11FIP5, SRSF2, ZBTB17, ACSS1, YWHAZ, CUX1, SLC9B1, TCF25, APOH, RGS2, SUMO3, MTG1, NHSL1, H2BC3, SPG11, ARHGAP27, MARCKSL1, CHMP2A, SLC27A3, BMF, TREML2, MSI2, DHX9, SH3TC1, VAMP1, ZC3H10, ATP13A2, KCTD17, TBC1D13, PDGFA, GNA12, TRIM25, NUDT8, EBF1, VPS13D, PPP1R13B, RPL23, ADAM30, ST8SIA4, BICD2, H4C12, EEF1A1, CCND3, EMC3, ST3GAL4, RIPOR1, LGALS1, CD248, CR1L, TUBA8, PPP1R16B, IRAK1BP1, ANKRD17, DIRAS2, HLCS, HSPA5, HMGA1, RFX3, BCL6, ITGAM, PCGF5, BLM, PXN, SEC22C, NT5DC3, TIAM1, CENPU, PPARD, NOBOX, MYH9, SOCS2, PHLPP1, PPP2R1B, DDX3X, RBM39, MESD, CD276, SESN3, PKIB, ZDHHC14, SART1, SLC34A3, CDK5R1, NWD1, SLC8B1, CLVS1, ULK4, METTL8, XRCC6, DEGS2, KIF1B, ASB5, CDS1, PPP2R5C, NUDCD3, ZBTB10, MTF2, B3GNT2, SLC12A7, ULK2, GRTP1, VPS8, GNS, PIK3R5, RCSD1, PANX1, PMF1, RPL28, NRROS, MMAA, HBS1L, KPNA1, MTDH, CD44, SMAD2, LMBRD1, UBXN11, ALG10B, HDHD5, PDE1A, FAM53B, ID3, TMEM43, ISCU, SPIN1, RAPGEF4, HJURP, CACNA1B, DENND6A, AGBL1, TNFRSF1B, TYROBP, CPB1, REG4, SGK3, COPS4, SAMD9L, GTF2A1, ARHGAP21, SRGN, OSGIN1, HSPA9, GAS2L3, TMEM65, MGAT2, SIRT5, TBL1XR1, AHNAK, CRHR2, DNAJB4, WIPF1, TCF7L2, CTCF, BCL7C, PECAM1, BCAS3, ATP6AP2, SLC66A3, RASGRP2, DYNLRB2, SLC8A1, DUSP3, SPAG17, PEBP4, MSL2, B2M, ANO2, NEURL1B, SH2D3C, CHST12, LONRF2, KAT2A, UCK2, REXO1, TCERG1L, CARD11, NFIA, UBASH3B, GNAI3, H2AX, FYN, RBBP6, TMEM203, EDN2, CDK14, GGTA1, IFT27, H2AC6, ULK1, TSPAN2, PIM1, ABTB1, KLF3, SLC25A17, WNK2, TOMM20, FBXO47, MRPL57, UBC, PPA2, FGD2, PCDH15, IL20RA, MCM6, CHRDL2, PPM1H, ECD, OCIAD2, IL13RA2, CHST3, RNF152, H3C2, GABPB1, GSE1, MAP3K1, SLC25A37, DDB1, RPS2, SH2D5, SATL1, SLC39A11, H1-1, ARL6IP4, TOB1, GPR25, GTF3C6, FHL3, CCDC77, RPS6KL1, DDX39A, FLT3, DMXL1, MATR3, PRDX5, ELFN2, KRAS, BCL3, ACSL1, ADCY9, DCLRE1C, RALGPS1, RLIM, CSF2RA, PPP2CA, AUH, KLF7, RAC2, NAV1, SPAG1, HIF1A, RAPGEF1, ESR1, TMEM218, PRR5, MDGA1, PKN1, SRSF3, MGAT4A, TMEM170B, PACSIN1, KATNAL1, ABI3, EIF2B1, PRKCB, CCDC134, SMAD7, LMO4, RPL10, TRPV2, CHID1, CUEDC1, IL1RAPL1, ZBTB2, RYBP, KIF5B, ENPP6, EYA2, RFX7, CHD2, RPS12, CUL3, SSH1, PECR, ATP2A3, ASB2, GSG1, FARS2, CABYR, HMGXB3, FCGR1A, TXLNB, DIS3L, IER2, SULF2, GPX4, IGSF5, RGS10, PTMA, HAAO, LDLRAD3, WSB1, RELT, ADAM11, SPG21, TNFSF14, MRGPRE, VPS26C, ATP2B4, ATP5F1A, PLEKHM3, TBK1, MYO1E, GNA11, CD69, GRAMD1B, PARVB, GTF2B, LMX1B, CAPN9, HTRA4, OSBPL1A, IRF9, RSBN1, FAM174A, TMEM164, AXIN2, TUBGCP5, SLC39A14, BAZ2A, GOLIM4, BORCS5, FGFR1OP2, HNRNPA1, ASPRV1, LACTB2, EGR1, TRAF6, H2AC21, PIEZO1, PADI3, NFE2L2, PROK1, RBM38, PIGV, CACNB2, SLC24A3, PSMC1, SCNN1A, C5AR2, TNIP2, UACA, NXN, EFHD1, MAML3, RERE, TAS1R2, EGFL7, QSOX1, PCIF1, H2BC11, DUSP5, PROX1, PSMD4, SLC38A11, KLF13, PAK3, MINDY1, PTP4A1, CHRNA9, TMEM214, H4C9, DNMT3A, PSMA6, ZCCHC13, GFOD1, SPRY4, ADGRF1, REEP1, SP2, WRNIP1, ACTR3, ZBTB37, SMG5, GTF2I, CERS6, NCF1, UST, HNRNPH1, GFI1B, CSE1L, PHRF1, ORC5, IDUA, JUNB, CHKB, ANP32E, MRPS23, ZDHHC19, SRGAP2, COL15A1, LIFR, ENGASE, FTH1, TFDP1, ZMYND10, JAKMIP1, ANGPT4, IKZF1, PPP1R8, BEND4, RAMP3, PISD, MCM7, ROPN1L, PTH2, PRIM2, CYTH2, PRR13, NDFIP1, CAPN5, ARHGAP24, MKNK1, ACSF2, PLEKHA2, MPHOSPH9, KCNH5, ST3GAL1, CASS4, BCL7A, CORO2A, ATP1B3, NES, IFNAR2, CYTH4, ERH, DRC8, AKAP11, PPM1B, SMG6, STMN1, PRSS57, OSBPL9, MAML2, BTG1, LFNG, CORO7, SEC24C, CHST11, MTSS1, NCOR2, CREB1, PTAFR, JDP2, KSR1, DOCK2, GAS7, BHLHA15, MACF1, RNF157, MC4R, CLEC2D, PSMA1, MOB3A, HHEX, ADPGK, COX7A2, TRAM1, SLC16A5, CBLB, HIVEP2, GYPA, PLCG2, HES6, ATP13A3, CPSF6, TOP1MT, LAX1, TBC1D1, CCNE2, IGSF8, WIPI2, NETO1, HINT3, SUB1, AHCY, CTNNB1, SIDT2, PUF60, ELOVL6, SLC44A2, CHN2, CLTC, PAK4, HVCN1, SLC20A1, RBFOX3, MRTFB, ARL4A, GTF2F1, CD28, B3GNT7, BABAM2, NRP2, MAPK6, KLF6, MGAT1, SEMA4D, NIBAN2, DBX1, TACO1, SLC30A4, PLEKHA7, OSBPL3, ATRNL1, IL17RA, MRPL10, ATP5MC3, SLC35E2B, CAMKK1, KLHL3, MEST, SRSF1, SHISAL2A, GHSR, RGS12, TMEM108, CASK, JAML, MEX3C, ADCY2, EPHB2, MAFF, LMF1, CXCR5, PRRC1, SIX1, TEX14, XBP1, GPR171, LGR6, KCNT1, FZD9, SIK1, RNF145, GPC5, RRN3, UBQLN4, CDC16, PICALM, CRISPLD2, H2AC20, CEP70, LRIG1, PGLS, EDEM3, MED13L, LRRK1, UIMC1, GNG2, SH2B3, PCMTD1, AFAP1, JADE2, BRDT, SLC22A16, WDR82, THOC5, HSF1, ADRA2B, CLEC4G, DUSP2, GPER1, CFAP53, H3-3B, FADS3, SPATA13, AGPAT3, N4BP3, XPO6, HERC1, ADAMTS10, NSRP1, CPQ, TTC32, MAX, ARL4D, PELI1, ARHGAP23, MEX3B, RASA1, EEF2K, STAB2, LGMN, EIF3A, VAC14, ADSS1, PPT1, PGK2, STON2, FAM163B, SLC38A2, SMNDC1, S100A3, EPHA2, PRRT1, NSD3, TFEB, RABGGTA, ZNFX1, SKP1, TNFAIP3, SPRED1, SLC38A1, ADGRL2, KCTD16, SF3B1, MLLT10, NGLY1, ODAD1, RPTOR, ZAP70, PRRC2B, DIO1, THBS4, C12orf57, TGFBR2, IL1R2, TUBB3, GDI2, SYF2, SRP14, RPF2, CDKN1A, FOS, RFX8, EMID1, H4C16, PRSS16, CDC5L, SLC16A7, POU4F1, RAI1, INTS1, FDX2, POLG2, BANP, TAF4, PSKH1, RAB39B, LAT, BFSP2, IFNGR2, CYRIA, DUSP22, ASRGL1, CREBBP, ITGA11, UCHL5, ZFP36L2, PEX2, EIF1, IRAG1, CEP164, RPS9, RNF180, GAL, COX4I1, RPAP3, SNX30, SAMSN1, SSBP4, EEF2, FMNL3, CHKA, SLC35B3, SMO, KIRREL3, INPP5A, PPCDC, KLC1, TBC1D7, TNC, SLC25A39, TRAF2, THAP1, PHF21B, PGRMC1, MACROH2A1, TMPRSS2, REPIN1, H1-4, GNA15, BRD1, CRYBA4, KCNQ5, RCC2, INSYN2B, TRIM41, KCNRG, PLXNA2, SLC26A5, NOSTRIN, DHRS11, ATF4, RPH3A, FAM107B, SIAH2, PLEC, MLEC, GFRA1, G3BP2, ARID5A, MAGI3, NAT10, UCP2, ATAD2, ARMC2, NCOA2, SERTAD2, RGS3, GALK1, RNF144A, CAMSAP2, MACROD1, MRPS26, ZC3H12A, CXCR4, DUSP10, ZFAND4, SNX5, KLHL24, GRIA2, BCOR, ARRDC3, INSIG1, MEF2C, TTLL12, CAMSAP1, APEH, NOTCH1, SORCS2, P2RY12, H2AC13, ARL5C, ZMYND8, MTA3, PSD3, H3C11, LAD1, TAMALIN, SSTR2, LRP10, URAD, KHDRBS3, SSBP1, H2AC11, MYLIP, SEMA4B, BLK, PLCL1, ISCA1, ZC3H7B, DCLRE1A, RIMBP3, IER5, NPHP1, GCNT2, RAB26, TXNIP, RPL7A, IQGAP2, AQP4, F13A1, DMPK, UQCRQ, ARHGAP25, EIF4A1, RDM1, ARPP21, UQCR11, ACLY, ZNF568, TBC1D8, PCNP, CR2, MDFI, ASTL, B4GALT3, CMTM6, ARID3A, CKAP4, PRKCI, AFF3, COLGALT1, S100B, NDUFA2, PNPLA8, TMEM167B, RASAL1, H1-5, MED27, NEU4, RGL1, HMGB2, EMP3, DAPP1, PMEPA1, TNF, EAPP, TAF13, DUSP6, RFTN1, RFC2, SKI, GTF3C5, MYRIP, INO80D, FAM110C, RNF8, YWHAQ, ISOC1, GRN, DNTT, COMMD1, HGF, RAB11FIP4, SYNDIG1L, CDKN2B, WWOX, CSK, ERN1, NPC2, CORO1C, VPS18, CCNF, RAB37, GPR142, COP1, DYRK2, PRSS12, EIF4G2, CLCN1, LRP1, AJAP1, GPR33, KCNAB2, HTRA3, FBXW4, LZTS1
